Paper: PMC12278629
Source: Rummagene, which extracts columns of genes from supplementary tables. Genes are given as human symbols even where the study used another organism, and not in the table's order.

Column: mmc2.xlsx-Table7_ASoC_result-Unnamed_11
Genes (75): PRDM8 EXOG ALDH7A1 ZNF568 DCAF13 GPSM1 ERMARD PAPSS2 CLEC18A CENPU EFHD1 TDG VSTM4 HACE1 DHODH PPP2R1B TMEM245 MAN1C1 SPPL2A FN1 AACS QSOX1 PNP CASP3 FOXK1 SNX5 ATP6V1E2 DNAJC12 GFPT1 AS3MT DHRS7 S100A1 GPER1 SPG21 UBA52 TEKT2 SNCA TBKBP1 SLC44A2 DHRS1 GRPEL1 RALB FHL3 CCDC163 TMEM141 CTSW RBM6 SDC1 PEX5 C5AR1 CARS2 CCDC7 GLRX5 COG6 POLR2E ARL9 N4BP2L2 POLI CLDN23 FNDC3A PM20D2 TLN2 UBXN2B DCUN1D4 PARP11 PIEZO2 LAMC2 ZEB1 RPL18A PTTG1IP NGEF LARS1 HELZ2 PSMG4 GGN

Column: mmc2.xlsx-Table8_TF_expression-Unnamed_1
Genes (700): FOXC2 CTCF SMAD4 BACH2 POU2F3 ZNF135 JUN ZIM3 POU2F2 HOXA9 TFE3 ETV1 TWIST1 CEBPD ZNF460 TCF21 RORA ZNF41 LBX1 ONECUT1 TAL1 ZNF582 NFATC2 NR1H4 NHLH2 TFEB SOX12 ALX1 GATA2 CEBPE OSR2 MEIS1 NFE2L2 ZNF324 FOXJ2 POU3F3 MXI1 FOXP3 ZEB1 TBXT ATOH7 ISL1 ZNF335 VAX2 PLAG1 BARX1 SATB1 PRDM9 ZIC4 POU4F3 GATA6 HOXB9 TCF7L2 IRF1 ZNF384 ZNF554 CEBPA FOXB1 RAX2 OLIG3 FOXD2 GFI1B ZNF214 MNX1 GBX2 PGR IRF4 MEIS3 FOS PITX3 SMAD5 NFIA ZSCAN4 CREB3L4 KLF13 ZSCAN31 PBX2 ZNF343 TP73 FEZF1 IRF8 ZNF410 PAX2 ZNF341 TCF3 LIN54 FOXO6 MYF5 MYCN SOX21 ZNF281 HOXB6 ETS2 YY1 NEUROD2 ZKSCAN1 CDX4 FOXD3 STAT1 RUNX3 ETV6 NKX2-5 RUNX1 CEBPB BACH1 SMARCA5 GLIS2 ZNF574 XBP1 OVOL1 VSX2 HNF4A TFAP2C SALL4 EOMES SRF HES5 ZBTB7C KLF10 VEZF1 ETV2 RFX2 ZNF417 MEF2B HOXD12 SOX9 HOXD8 FOXE1 MLXIPL SPIC HOXA6 AR HOXC11 OLIG2 MBD2 EN1 NFATC4 NFYC TBX4 PAX5 SPIB ZNF263 SHOX HOXC9 ELK4 ASCL1 ZNF140 FOXF2 PAX4 ZNF416 ZNF652 ZNF76 EGR2 E2F3 SP4 BHLHE22 ZNF260 ZNF549 KLF17 NKX2-3 TCFL5 SMAD3 RORC FOXQ1 EVX1 GATA5 TFAP2B PHOX2A EN2 ATF4 HOXC4 ZNF382 DLX6 PPARA KLF1 NFIB TBX19 ZNF610 HOXB7 RFX5 MYBL2 NANOG FOXA2 ZNF436 GATA4 PRDM6 SP8 MLX ZNF454 MITF ZNF586 STAT5A HINFP MEOX1 VENTX MSANTD3 NFATC3 NFE2L1 ZNF684 ZBTB33 ESRRG ESR2 TEAD1 LHX3 EGR4 KLF2 SNAI1 PBX1 NEUROD1 STAT6 FIGLA EPAS1 BHLHA15 HES7 ZNF75D ARGFX TCF7L1 TBX1 MYOD1 RFX1 NR2F2 TAF1 ATF7 ELK3 ZNF264 ELF5 INSM1 BNC2 HNF4G GATA1 SIX1 HOXC13 SP1 NR2C2 HSF1 ETV7 FERD3L KLF12 SOX18 ZNF136 PLAGL2 CUX2 TLX2 KLF5 BMAL1 KLF8 SMARCA1 E2F5 SCRT2 ZSCAN29 ATF6 NR4A1 FOSB SREBF1 STAT2 NKX3-1 MECOM POU3F2 GBX1 FOXH1 TP63 HOXA7 ELF4 MGA PBX3 GLIS3 PAX6 FOXP1 ZNF667 PDX1 EBF1 TFAP2E HOXD11 NR2F6 THAP11 PPARD ZNF250 TP53 HOXD10 ZBED1 NOTO ONECUT2 POU4F1 BSX TFEC ZNF85 POU2F1 TBR1 ZFP42 RFX7 POU6F1 IRF7 ZNF547 E2F2 PATZ1 PRRX1 ZNF146 ZFP57 ELF1 OLIG1 HLF CDX1 ZNF282 RORB ERG ZNF418 ZNF134 PPARG MAFA ZNF708 ATF2 SMAD2 MAFG ZNF740 ZNF354A NR5A2 RELB KLF14 NFE2 CREB1 RXRA BHLHE23 LEF1 GCM1 ZNF449 BHLHE40 OSR1 GMEB2 ZIC1 ESX1 RAX ZNF394 HOXB13 NFIX HOXD4 NKX3-2 MAFF USF1 ATOH1 ZNF701 NFIC SOX5 PITX1 EHF KLF16 CREB3L1 NEUROG1 E2F1 WT1 HAND2 KLF7 PROP1 NR2E3 LYL1 ZBTB7A LBX2 PKNOX2 NR1H3 RUNX2 BCL6B TBP RARG MYBL1 GLIS1 MECP2 NEUROG2 ALX3 STAT4 TRPS1 ZNF768 NKX2-1 DLX1 ZNF148 IRF9 VDR ZBTB32 OTX2 TEAD2 MAF LMX1A ZBTB17 ELF3 KLF9 SNAI3 HES6 HNF1B SNAI2 RELA RARA SCRT1 SOX17 FOXD1 ZNF18 KLF15 NKX6-2 ZNF211 ZNF707 IKZF1 MIXL1 ZNF669 ZNF93 PKNOX1 RXRG TBX21 ZNF317 ZNF692 ZBTB14 CEBPG VAX1 IRF5 ZNF24 TGIF2LX CREB3 ETV4 HOXA5 ELK1 TFDP1 HOXC8 ZNF682 THRA FOXC1 MEF2A ETS1 ZNF490 IRF3 NFYA FOXO3 SOX14 DPRX HOXC12 GABPA TBX5 SREBF2 SPDEF BATF3 FOXO4 GRHL2 POU5F1B ZNF680 ARID5B NR6A1 ZIC3 LHX6 BCL6 ZBTB18 UNCX SOX13 LHX2 MNT POU4F2 NKX6-1 ZNF784 PRDM14 ATF1 TCF4 NR3C2 HNF1A DLX3 ZNF322 HOXA2 HOXB3 ZKSCAN3 MEF2C EBF3 NR1I3 ZNF770 SOX2 GSX2 STAT5B TBX3 MAZ RFX3 TBX18 GSX1 ZBTB6 SP5 CUX1 E2F6 CTCFL DMRT3 FOXK2 HOXD3 OTX1 TFAP4 STAT3 HOXC10 DMRTC2 MYOG ZSCAN22 HOXA4 NFIL3 REST FOXN3 NRF1 RBPJ PROX1 FOXA1 FEV E2F8 VSX1 GRHL1 PTF1A HOXA13 EMX1 MTF1 FOXJ3 USF2 HMBOX1 NKX2-4 HIC2 AIRE HIF1A LMX1B SOX4 NR2F1 CBFB RHOXF1 SOHLH2 ZNF331 HESX1 THAP1 NR1D2 ZNF16 MAFB HEY1 ESR1 JUND POU3F4 NR2C1 ZBED2 SOX3 ZKSCAN5 AHR ZNF354C DUXA THRB HSF4 SP2 NOBOX HES1 PAX3 HEY2 ERF HOXA1 OVOL2 PRDM1 TCF7 FOXM1 BHLHE41 IRF6 HOXD9 PAX9 FOSL2 ZNF528 REL DBP GSC2 ZFP28 ZFP14 HOXB4 NRL YY2 ELF2 MSC FOXG1 SP9 NR4A2 GSC PHOX2B ARNT2 TFAP2A PRRX2 ZNF350 ZNF143 HOXA10 ZBTB26 MYF6 TEAD3 GCM2 ZNF257 DRGX ZFP82 KLF6 ZNF121 MSX2 GATA3 HOXB5 SOX10 ZFX SRY ISL2 BATF ONECUT3 RREB1 BARHL2 CRX FOXK1 TGIF1 RFX4 MAFK DMRTA2 TGIF2 TFCP2 FOXA3 MSX1 ZNF675 ZNF329 EGR1 BARX2 TCF12 ARNT TBX15 POU6F2 ZNF467 NR1I2 DMRTA1 SOX15 CLOCK GLI3 ZBTB12 LHX9 BARHL1 ESRRA FOXI1 ZNF320 TEAD4 RARB EVX2 GFI1 SPI1 NFATC1 TGIF2LY ZBTB7B IRF2 NFKB2 RXRB SOX8 ETV5 ZIC5 SP3 ZNF274 HOXB8 HSF2 CREM TBX20 NKX2-2 NKX2-8 E2F4 JUNB FOXP2 MYB FOXL1 TBX2 KLF4 NKX6-3 ZNF189 MEF2D MEIS2 POU3F1 LHX5 EMX2 SIX2 JDP2 MZF1 ESRRB NFYB HOXB2 ZNF502 ETV3 ZNF816 TEF KLF11 ZBTB48 NR1D1 NHLH1 ISX NFKB1 MYC ATF3 FLI1 ZNF530 POU5F1 HIC1 KLF3 E2F7 DUX4 MAX CDX2 EGR3 NR3C1 FOXO1 POU1F1 FOSL1 BCL11A ZNF563 MEOX2 HES2 PITX2 NR5A1 PAX1

Column: mmc2.xlsx-Table9_Motif_disruption-Unnamed_4
Genes (779): MLH1 MFN1 TREX1 ALDH3B1 HHIPL1 ACADM SUSD2 CEP63 PNMA8A CIMAP1D SLC44A2 SLC25A3 AS3MT FKBP7 ARLN GAS2L1 PGAP6 CDC25A NSUN4 SCAMP5 KAT8 GAMT CCZ1B CD302 SYNJ2 MITD1 PLEKHH2 XKR9 RMND1 RHCE CHPF2 PAX8 CUBN LRRC56 TDG MTMR3 GALNT2 ATP13A3 CAT ZNF624 ERAP2 TTBK2 ODAD1 YWHAZ THEM4 GDI2 ALDH8A1 EIF4G2 MXRA7 PRDM16 RNF112 RAP1A NMRAL1 TUBG2 PPP6R2 DCXR CDHR3 CLTCL1 CGNL1 CLDN23 PAQR8 TK2 SPSB2 TAS2R14 EXOG RPL18A MRPS26 LGALS1 ORMDL1 SLC1A4 PPIC BDH2 OCEL1 DENND5A ULBP1 KIAA1143 TLR6 TSPOAP1 DSTYK CELSR2 SMDT1 UBA52 TMEM80 TUFM PGD MYOM1 QSOX1 VMA12 DPY19L2 SLC19A3 VPS35 DOP1A TEKT2 HSD17B12 SF3B2 STMP1 ZNF100 ERMARD GUF1 GATC GSDMA OXLD1 CTNNAL1 ME1 TOM1L2 E2F5 CCNDBP1 SDR39U1 PRDM6 EIF2S1 ERAP1 STK32C CKAP2 CRELD1 SLC60A2 CTSK IMPA2 DEGS1 KHK ASNSD1 AGRN REEP3 NEU4 ANXA5 HYI TMEM245 GGA1 CRY2 MIA RIC8A ENGASE DR1 TMBIM1 CASP9 H3-3A ATPAF2 APRT MTHFR TARS1 LSG1 SNX19 DCAF13 GUSB GRHPR POMZP3 RGS14 NIPAL1 ZNF589 DAP BANF1 PYROXD1 TOM1 SLC15A2 PDXDC1 CISD1 STIMATE LARS1 FAM120B ZFP90 CYP27C1 CTTN RASSF1 TSPAN10 SCAPER GLT8D2 RHPN2 SLC41A3 CCDC149 PYROXD2 CEP68 ARSB CPNE1 SLC25A25 AGAP5 NAPRT AAAS IQCN PRDX3 NT5C3B CHI3L1 CYB561D2 RNF157 NQO2 KLRG1 RBCK1 LEAP2 TMOD2 TMEM161B GRIK2 LY6D MTHFS SNX7 SETD9 CARS2 RNF212 FHL3 C12orf60 ASCL5 ATP23 NEK1 PDZD8 NELFCD CASP3 CCDC9B AP3D1 MORN4 CHPT1 PSD4 SMG9 TRAF1 HAUS4 ARHGAP1 PRELID1 ADARB2 WFDC3 NPIPB5 ANAPC13 ARHGEF19 BBS2 ACTR8 LNX1 CLN3 AMACR RFK NR1H2 SRP54 GGH DISP2 CBY1 C5AR1 ZNF713 SHMT1 STOML1 CCZ1 ZNF391 HDDC2 EPYC PAM RPS24 BAG5 FLVCR1 CENPU SLC38A6 ZSCAN23 TRIOBP RAB6A CD151 TMEM87B MRPL34 POFUT2 SPG21 CIB1 METTL27 PHETA1 GAS2 SNX11 ZNF660 CHRNB1 ZFP69 NKX6-1 ANKRD65 PROCA1 RPL36AL TSFM OVGP1 LRRIQ3 PCM1 MEI1 PLA2R1 PIP4K2B URB1 MTERF4 BICD1 NUDT13 CTSF FNDC3A SMIM26 WDR91 MRPL18 FCGBP TSPYL1 STN1 DDX25 ASCC3 CNGA1 CCDC14 COQ5 FOXK1 PPWD1 CAVIN3 PITRM1 PPCDC EXOSC6 RMI2 MTRFR SRP72 MSH2 WDSUB1 POLR3G HIF1AN C6orf52 TNS2 TATDN3 TXN NMRK1 KIAA1217 PEX6 CTSW BLTP3A RASA1 MRPL20 DBF4B CCT3 RAB2A PTTG1IP ZNF385A TINF2 ALDH2 FAM227A LRP2BP HIBADH YBEY RASGEF1A EBPL UPK3B CHRAC1 CCDC137 CBLN3 MPG LCA5L RBBP9 DNTTIP1 IMMT GOLGA3 SLC25A24 ERCC1 RSPO2 IL17RC ULK4 MRPL38 CCT8 VWDE USP47 AXL MAP3K2 ARHGEF26 CRYAB PIDD1 SIGIRR PPP1R21 POLR2G DKKL1 LY6K RABGEF1 TAPBPL IFI16 MED28 FGFBP3 MIA3 ZCCHC24 RPL8 ADD3 RIOK1 NEK3 PIEZO2 GOLM1 NXPE3 GGCX USP53 ZAP70 YJU2 NFX1 DYRK4 TRIM65 UGGT2 PLBD2 AZIN1 CD320 INTS4 PPHLN1 DHODH GPSM1 RUFY3 AAMP ZFAND2A ABCC8 RPS10 RBIS ZC3H3 GPER1 DHRS7 PGM2 PPP2R2D HDLBP NAA38 DIDO1 TES GOLGA8R IFIT5 ABTB2 POFUT3 COG4 NUP85 NDUFS1 NUCB2 SUMF2 HSD17B4 DRC8 LIN7C DBNDD2 CFAP70 PSMF1 RAB29 TTC3 PTPA EIF2A ASCC2 GAREM2 PRICKLE4 CEP89 LRRCC1 ZBTB43 SLC35E2B EARS2 AKNAD1 UBE2D3 STEAP2 ARHGEF1 KIF2C TBCD CYP3A5 RPSA SLC18A2 RPS3A PNKP GPATCH1 RBM6 SLC38A3 VAMP2 CCDC40 SPTLC1 DKK3 PARK7 TRIM37 GATD3 MASTL ASB1 RPS6KB2 POP5 METTL15 CX3CL1 XPC SHKBP1 MANBA COX7A2L TCTN2 SPTY2D1 CAPN10 PDCD1 PDK1 CYB5A DYNC2I1 VPS11 ST7L CEP192 HRAS CPT1B BTN2A2 SPATA7 CSGALNACT1 ANXA11 INSYN1 CRYZ NEDD9 TBX6 XRCC3 SLC25A51 RPL12 MLKL FLCN SPINK2 SBSPON PIGN ROPN1B ALDH5A1 PPP2R1B NLN PNP SYCE1L PCCB ZNF493 CLBA1 RMDN1 C2orf42 SHISA5 PLCD4 GSTM3 WASF2 SEC23B TNR PARP14 SEMA3B EPM2A MPHOSPH6 DNAJC15 POLR1B FECH PAIP1 TTC4 TSLP MADCAM1 GBP3 C9orf78 DDX51 NPIPA5 FUCA1 TP53I13 OPRL1 POLR1D ZXDC ZNF436 BARD1 COX11 CAPN2 ADI1 RWDD2A P2RY11 DCN CYB5R3 RAD52 RITA1 CNTNAP1 CYP2D6 CCDC66 RIF1 CDC50A CPNE8 NPIPB3 RPS2 ATP6V1D SPPL2A CFAP410 CHURC1 GSTM1 PIK3R1 ARNT AMPD3 EEF1AKMT2 CEMIP2 ERGIC2 GSTM4 MAST2 GFPT1 GGNBP2 RBM23 INTS1 UPF3A KIAA0930 DDX5 ZNF780A GNMT MLEC ZNF517 ANKRD10 ULBP2 ZNF506 TOR3A BKGD MYDGF SNRPB LAMB3 DCK RPS26 FPGT EFCAB13 PDCD6IP FAHD1 HYAL3 DCUN1D4 TTLL12 TMTC4 ANKRD36B CEP57 PSMD13 AP3S2 UFSP2 IHO1 SLURP1 RAET1G DHFR UTS2 FDFT1 FANCG CFDP1 PGAM1 LIAT1 SLC2A10 SERPINA5 KHNYN LY75 GFOD1 LXN GRWD1 SEC31B POLR3H POLG GNL3 ZNF107 CFAP91 GLIPR1L2 MYOZ2 GSTM5 TMED2 ELP3 PRMT7 FAM162A SPATA20 LDHA ZWINT GFM1 SMIM8 POLR1A NAAA RRP7A CDK5RAP2 ANK3 UNC5C NCKIPSD MGP CRACD NUDT19 CCT6A GCAT CENPP ARL9 CYBC1 GPATCH4 NPIPA1 RFT1 GALNS MDH1B U2AF1L4 EIF2B3 TRDMT1 MFAP3L BPHL ATP6V0E2 SSR3 WBP2NL ADTRP MTRF1L LTBR DCT ADRA2A TOR1B PLAC9 CTBS DOK3 SPATC1L TPCN2 FAH EIF3E GRPEL1 TFAM TMEM179B FTSJ3 EXOC3 DAGLB DARS1 SLC35B2 EIF2B2 GSN HEMK2 ULK3 APIP SUOX SERINC2 KANSL2 CUL7 SLC35A5 LRRC23 XRRA1 CRAT SIVA1 MFF BORCS7 TTC32 CFAP44 PPP4C PAPSS2 NMI IP6K2 BIVM UQCRQ ADORA1 USP8 SRP19 SNRNP25 MRPL48 PYGB ZNF680 SOD3 ECD EEF1AKMT3 USP13 GPR180 HEATR3 ENOSF1 NCOA6 ANKRD9 GLIPR1 ABHD18 TOMM7 ADAM32 PAAF1 CCDC163 SLC29A2 CHST10 AACS ERV3-1 NIPSNAP3A SUCO FBF1 RIPOR1 CRCP RAET1E ZNF568 SMARCD2 TUBB6 NPHP3 MCFD2 NPC1 OR7D2 PDE1B POLR2E EMC9 UBXN6 CLEC18C MAN1C1 TNFAIP8 BHLHE41 HYAL1 SEL1L3 TP53INP2 NDUFA6 ENTREP3 WTAP CLHC1 MTMR7 DDX11 LRRC45 GSDMD PEX19 PYCR3 RPL37A CLN5 TMEM230 GOLT1B TMEM43 TMX3 PSMG2 MZT2A PMS2 PIGP C1orf174 FN3KRP PALMD MAPDA MDH2 EPHB2 YWHAB LRRC61 JAM3 FASTKD1 UNC119B CERS5 GINS3 CASD1 DHRS1

Column: mmc2.xlsx-Table9_Motif_disruption-Unnamed_12
Genes (411): DLX6 TBX4 ZBTB7A ZNF502 BARX2 RUNX1 BATF PRRX2 FOXN3 E2F4 TEAD1 YY1 ZNF680 NKX3-1 FOXM1 FOXK1 EBF3 ZEB1 ZNF682 IRF3 ZNF768 SOX9 MSC ZNF436 ZNF586 ETV2 TEAD4 RELB CUX1 ZKSCAN5 PRDM1 FOSB VEZF1 ZNF467 HOXA7 ZNF675 FOXO3 TCFL5 ZIC1 KLF3 CBFB ETV5 TEAD3 BATF3 RFX2 FOSL1 IRF5 E2F5 ZFP82 LIN54 DLX3 SRF ZBTB26 STAT5A ZNF16 RORA ETS2 KLF4 POU2F1 ATF2 KLF6 NFYB ZNF121 CREB3 NFIA NFKB1 ZBTB12 HOXA13 ZNF85 TCF4 FOXA2 ZNF554 TBX18 MEF2B ZKSCAN3 RFX3 ZNF574 NFYA IRF2 CEBPG ZNF354A NFIX BNC2 ZNF449 GABPA NFATC3 HSF1 RBPJ ELF1 ZNF331 STAT2 MZF1 MEIS2 RORC HIC2 SREBF2 USF1 HAND2 CREM SNAI2 ZNF136 ZNF329 CREB1 SOX4 FOS NFIL3 NFE2L2 GLIS1 JUND FOXC1 ZNF707 E2F6 NR3C1 ZNF530 FLI1 NFIC KLF2 ZNF146 XBP1 ZBTB17 BACH2 SIX1 NR1D1 NFKB2 SP1 ATF1 MEIS1 TGIF1 SP2 BCL6 ZNF770 ZNF563 HOXD3 STAT6 SMARCA5 NFATC1 TBX15 ETV1 SMAD4 CREB3L1 TCF12 NR2F6 ZNF610 ZNF148 FOXJ3 RUNX3 CLOCK RREB1 HOXA1 ELF2 NR4A1 REST ZBTB18 THRB THAP1 ZNF684 ATF6 REL EGR1 ZNF274 NFATC2 ZNF250 FOXL1 NRF1 MYBL2 ZNF701 PKNOX2 RXRB MAFB MEIS3 ZKSCAN1 PLAGL2 SREBF1 MXI1 FOXO4 TP53 KLF7 ZNF343 LMX1B USF2 SP3 PBX1 ESR1 ZNF135 MEF2A TGIF2 HOXA4 SMARCA1 BMAL1 IRF7 MTF1 SPI1 TFE3 ZNF341 ZNF384 HOXA6 ZNF692 ZNF281 SMAD2 TEAD2 ZNF784 ZNF708 ZNF211 NFYC MEF2C VDR NR4A2 HOXA5 TCF7L1 MBD2 PRRX1 HOXD9 TFDP1 ZNF214 FOXA3 SMAD5 ETV4 EGR3 ZNF317 ZNF582 CREB3L4 ZFX MAFG CEBPB MAF FOXJ2 ZNF322 ZFP14 ELK1 CEBPD JUNB ZNF417 GLIS3 PPARA TCF3 ZBTB48 HES1 ZNF75D ZNF416 ZNF143 ZNF549 ZBTB7B RARA HSF4 NR2C2 POU5F1 RARB KLF8 MITF FOXK2 FOXP2 KLF5 RFX5 TFAP4 ZSCAN29 RELA RXRA HINFP MEF2D ZNF816 ZNF667 NR1D2 PPARD TBP TBX3 ZNF24 STAT5B MSANTD3 ZSCAN22 BHLHE22 ZNF740 HEY1 NR2F2 HOXA10 RFX1 ATF7 STAT3 YY2 SP4 FOXO1 HIF1A KLF10 NFIB TFCP2 ZNF454 MECP2 RUNX2 ZNF320 ZNF18 THAP11 HOXA9 ZBTB33 PBX3 TFEB ARID5B KLF15 FOXC2 ARNT DBP IRF9 AHR ELF4 TFAP2E HIC1 HES6 ZNF460 ZNF669 ATF3 TBX2 TCF7 EPAS1 RARG ZNF354C NR3C2 STAT1 ZNF528 POU6F1 EBF1 FOSL2 MAFK NFATC4 E2F3 KLF16 SOX12 MAFF NKX2-5 THRA TWIST1 ZNF394 KLF13 BACH1 NRL PATZ1 E2F1 MLX FOXF2 HLF ZNF335 ERG ERF GLIS2 HEY2 MYC ATF4 NR1H3 MEOX2 SOX13 OSR2 HOXA2 CTCF MGA ETV6 NR2C1 BCL6B LYL1 ZNF263 MAZ ZNF134 ETS1 ZNF76 ESRRA ELK3 IRF1 ZNF652 ZFP28 ZBTB6 TBX19 PRDM6 KLF12 PLAG1 TBX5 JUN IRF8 ZNF490 HSF2 SMAD3 SNAI1 GLI3 KLF9 SOX18 ZNF350 ZNF189 NKX3-2 ZNF260 SOX15 JDP2 TCF7L2 ETV3 PBX2 ZBTB7C ZBTB14 ZNF264 ZNF282 FOXD2 EGR2 CEBPA MEOX1 ELK4 FOXO6 AR ZNF140 KLF11 ZNF41 SIX2 BHLHE41 MAX ZNF324 TAF1 PKNOX1 FOXP1 ZNF410

Column: mmc2.xlsx-Table10_TFi-interaction_eQTL-Unnamed_1
Genes (286): ZNF274 E2F5 ZNF701 HOXA10 MBD2 ZNF135 ZNF121 ZFX RBPJ HES6 RARG NR2F2 SNAI2 NFATC1 ZNF329 NFIC ZNF281 PRDM1 ZNF148 PBX3 ZNF563 ATF6 NFATC2 ZBTB26 MZF1 TAF1 SIX1 GLIS1 KLF11 ZNF331 KLF10 USF2 STAT6 SNAI1 IRF3 TBX3 ZBTB6 SREBF1 ZFP82 ELF1 HSF2 HIF1A ARID5B ZNF85 MEIS2 KLF5 VEZF1 ZNF816 HOXD9 NFE2L2 ZNF667 TEAD4 REST ZNF384 MAFF LIN54 NKX2-5 ZNF136 KLF2 IRF1 ZIC1 HOXA13 NR4A2 ETV2 ZNF320 BMAL1 ZNF684 ZBTB7C PBX1 KLF12 RFX3 ZNF467 ETV3 ZKSCAN5 ZNF146 MITF POU5F1 EGR1 GLIS2 ZNF692 NFIB ETS2 ZNF341 BHLHE22 ELK4 BHLHE41 THRB ZNF454 RORA MAZ GABPA TFEB ZNF460 BNC2 SOX9 ZNF784 TBX5 ELK3 PPARA MEF2A HOXA6 BACH1 FOXF2 NR2C2 ETV6 CLOCK IRF8 NR1D1 KLF16 TCF12 PKNOX2 EGR2 ZNF436 NR1D2 THAP1 E2F4 EGR3 MEF2B MAFG ZKSCAN3 NFYB SOX4 FOXM1 RARA SMAD3 RXRA PRDM6 ZNF708 ZNF449 GLI3 KLF15 CEBPG MAX OSR2 TGIF2 PBX2 SMARCA1 ZNF76 ZNF417 KLF4 FLI1 FOXC1 ZBTB7A ZNF528 ZSCAN22 ELF2 ZNF490 ZNF322 XBP1 JUND FOXJ2 TFDP1 PATZ1 TCF7L1 YY2 EBF1 FOXC2 ZFP14 ZNF675 BCL6 ZNF707 BCL6B PLAG1 BARX2 TEAD1 ZNF16 ZNF770 ZNF324 ZBTB7B GLIS3 RUNX2 TFCP2 KLF8 IRF2 THAP11 RFX5 TBX19 HSF1 ZNF343 HIC1 ZNF530 ZNF260 KLF3 ZNF410 SP1 ELF4 ZNF574 NRF1 ZKSCAN1 NFYC VDR POU6F1 RELB SMAD2 MEOX1 ZBTB33 BACH2 ZBTB17 FOS NFKB1 ZBTB14 TBX15 STAT5A SIX2 SREBF2 E2F6 KLF13 E2F1 KLF6 ZNF75D PKNOX1 CREB3L4 MECP2 ZNF669 MAFK ELK1 RREB1 FOXJ3 ESR1 ZEB1 ZNF335 TCF4 ZNF282 RFX1 KLF9 FOXO1 ZNF610 TGIF1 TCF3 DLX3 CUX1 CREB3 RFX2 SP2 ZNF24 TFAP2E ARNT NR2C1 RUNX3 E2F3 MEIS1 MSANTD3 MAFB SP3 FOXD2 HIC2 ZNF680 CTCF NR4A1 ERG TBP ETV4 NR2F6 ZNF682 JUN ZNF263 ZNF549 AR ZNF317 THRA RXRB ZNF143 ETV5 RORC ZNF211 SPI1 CBFB ZNF740 TBX4 ETV1 ZNF768 SMARCA5 CREM POU2F1 MYC PLAGL2 JUNB FOXK1 SOX15 USF1 HOXA4 ETS1 SP4 ZNF502 ZNF586 KLF7

Column: mmc2.xlsx-Table10_TFi-interaction_eQTL-Unnamed_3
Genes (386): SYNJ2 SLC41A3 RMDN1 AAAS PGM2 GUSB ASCL5 GOLGA3 MIA PIDD1 CTSK TMEM179B GSTM1 SETD9 SUSD2 DKKL1 PPP4C STK32C SRP19 GFPT1 DNTTIP1 PIK3R1 GAS2L1 TBX6 MAST2 RNF157 ULBP1 TTC3 TINF2 DCN BANF1 FBF1 CEP192 LRRC23 UQCRQ MRPL48 POLG GBP3 FNDC3A RUFY3 NMI LIAT1 ZFAND2A GSDMA MITD1 SLC25A25 MRPL38 PPP1R21 CTTN CASP9 EPHB2 PYROXD1 SNX11 RWDD2A TLR6 NEDD9 CHI3L1 MGP PYCR3 SSR3 RPSA ZC3H3 GLIPR1 INSYN1 KIAA0930 SHMT1 RBM23 SMARCD2 RASA1 LSG1 FDFT1 SERPINA5 PIGN FLCN GSN GALNT2 AACS GLIPR1L2 CEP63 PTTG1IP LARS1 WDSUB1 POLR3H MIA3 DAGLB TREX1 FUCA1 ST7L ANAPC13 EPYC SLC19A3 DBF4B NPC1 CBLN3 BHLHE41 NUP85 YBEY CPT1B MYOZ2 TTBK2 ZWINT ZNF391 MPG CEP57 ULBP2 GPER1 ASNSD1 URB1 PRDM6 BLTP3A TMBIM1 AZIN1 EBPL MFN1 FHL3 ACTR8 TAS2R14 NDUFA6 CFDP1 KAT8 ATP23 CPNE1 ADRA2A BIVM RPS10 CRCP PNKP TP53I13 CHURC1 IP6K2 NAPRT NAA38 UPK3B CDC50A RHPN2 JAM3 PROCA1 LRRCC1 PAQR8 ORMDL1 CFAP91 MFF ANK3 SMDT1 GALNS ZNF713 SEMA3B GPSM1 HEATR3 GDI2 IMPA2 MYDGF SNX7 CLN3 RIC8A CARS2 HRAS SUOX SPSB2 ADARB2 BICD1 FCGBP SPPL2A NIPSNAP3A PAPSS2 PRMT7 TRIM65 DOP1A ERV3-1 PDE1B CCNDBP1 BDH2 RRP7A ARHGEF1 GAS2 SLC35A5 RGS14 MFAP3L CRAT GPATCH1 TMEM80 EXOSC6 GSDMD MANBA IL17RC CDK5RAP2 ANXA5 RPL36AL CD320 ARHGEF26 DCUN1D4 HSD17B4 WTAP PSMD13 GNL3 GSTM4 FECH COG4 PRDX3 DHFR DKK3 ACADM CCDC163 CUL7 ALDH5A1 RMI2 CDC25A PLCD4 RNF212 SIGIRR SLC44A2 MSH2 CLDN23 CHPT1 EEF1AKMT2 NIPAL1 DYNC2I1 SHISA5 RPS26 MCFD2 MXRA7 KANSL2 PIP4K2B ATPAF2 PEX6 VMA12 LRP2BP RPS2 FTSJ3 SEC31B DHODH ARNT PITRM1 LIN7C P2RY11 ZNF506 ZNF780A DHRS1 ZNF100 PARP14 CEP68 DOK3 RIOK1 DPY19L2 LTBR XPC TAPBPL ENTREP3 ADTRP NXPE3 DCK EEF1AKMT3 RPL37A TPCN2 CLN5 TNFAIP8 PLA2R1 PLEKHH2 TP53INP2 POLR3G CNGA1 ABHD18 TOMM7 ZNF660 RASGEF1A NPIPA1 EIF2B2 TK2 AKNAD1 ANKRD10 DIDO1 HEMK2 ECD UBXN6 KIF2C ERMARD QSOX1 MRPL34 UBA52 DRC8 ZXDC DSTYK FOXK1 HDLBP WASF2 FASTKD1 KIAA1217 WDR91 PSMG2 IHO1 RBM6 CCDC9B CAPN2 RPS24 CCT3 SLC35B2 FAHD1 WFDC3 UFSP2 IFI16 ZNF589 STOML1 NPHP3 FLVCR1 ULK3 C2orf42 TTC32 POP5 DAP RPS3A GNMT PCM1 MED28 CKAP2 REEP3 EIF4G2 TSLP CIMAP1D ENGASE KHNYN EMC9 NDUFS1 CYP27C1 MORN4 ANKRD65 ERAP2 PSMF1 RBIS OPRL1 ASCC3 GRHPR CCDC66 RHCE RFK LRRC56 RNF112 PDXDC1 TUFM TXN CCZ1 ZNF107 GSTM5 CASP3 PSD4 PGAP6 UPF3A GOLGA8R ATP6V0E2 LXN CGNL1 PNMA8A BARD1 RABGEF1 TSPOAP1 ARHGEF19 YWHAZ C6orf52 SRP72 CRYAB TOM1L2 NFX1 NPIPA5 XRRA1 PPCDC H3-3A SRP54 DDX11 RIF1 ZNF517 ZSCAN23 TMEM43 TES PAM ROPN1B MRPL18 SNRNP25 DDX51 TMED2 AS3MT PCCB RPL8 RPS6KB2 DHRS7 C5AR1 GATD3 SPTY2D1

Column: mmc2.xlsx-Table12_ci-eQTL_EC-Supplementary_Table_12_ci-eQTL_result_for_EC
Genes (23): MRPS10 AGT DNAJB2 SMARCD2 NAAA AACS RIMS2 ZNF713 CLEC18A TMEM176A SEMA3E CAPN2 DCXR CYB5R3 KIF3A SERINC2 TMEM176B CLCNKB VPS11 MATN3 HSPB1 ZNF273 MRPL21

Column: mmc2.xlsx-Table13_ci-eQTL_HomC-Supplementary_Table_13_ci-eQTL_result_for_HomC
Genes (15): MXRA7 AS3MT IGLL5 FAM228B ECD RCC1L DNAJB2 ZNF135 GOLGA3 ANKRD65 BANK1 DOCK7 SEMA3E NT5DC3 ALS2CL

Column: mmc2.xlsx-Table14_ci-eQTL_preFC-Supplementary_Table_14_ci-eQTL_result_for_preFC
Genes (21): LSS EFHD1 ZFAND2A AGT ZNF436 RBIS GBP3 ATP5MJ POLR1A NSA2 CGNL1 DNAH11 CPNE1 FZD6 SLC2A5 HIGD1A AACS PPIE CYBRD1 CLEC18A THOC5

Column: mmc2.xlsx-Table15_ci-eQTL_preHTC-Supplementary_Table_15_ci-eQTL_result_for_preHTC
Genes (28): COG4 TNFRSF10A NCCRP1 TRPV3 SLC2A5 TPD52L2 DDX51 SHKBP1 ERMARD GBP3 CYP3A5 GATC CDK5RAP3 TLR6 PSMG4 TTC32 DOCK7 PROB1 TRIM4 ALG12 CYBRD1 SERINC2 TOR3A NELFCD CLEC18A PEX6 TMEM176B TMEM65

Column: mmc2.xlsx-Table16_ci-eQTL_RepC-Supplementary_Table_16_ci-eQTL_result_for_RepC
Genes (16): FAXC PREX1 SNX27 ULK3 MAN1C1 NIPSNAP1 AK4 CPNE1 LTBR NGEF ZFAND2A EEF1AKMT2 GOLGA7B DOCK7 SGCB NME7

Column: mmc2.xlsx-Table19_coloc_result-Unnamed_5
Genes (37): NSF COLGALT2 GCAT SLC44A2 RBM6 ABCA5 LRRC37A SNAP47 FAM53A TSEN15 LTBP1 FILIP1 ALDH1A2 TGFA NMT1 GNL3 AURKAIP1 RFLNA RNF212 TMEM176B TRIOBP PIK3R1 MGP OGFOD2 CDK11B PCDHGA10 ERG MARVELD2 TCF25 HMGN1 ILF3 IGF1R SLC35E2B MMP23B MAP2K6 WNT3 PSMG1

Column: mmc2.xlsx-Table20_Experimental_evidences-Supplementary_Table_20_Experimentally_validated_function_of_co-localized_genes
Genes (12): LTBP1 ALDH1A2 MGP ERG TGFA MAP2K6 HMGN1 COLGALT2 IGF1R PIK3R1 WNT3 GNL3

Column: mmc2.xlsx-Table21_DEG_and_MGI_evidences-Supplementary_Table_21_Differential_expression_and_MGI_mouse_phenotype_evidences_of_co-localized_genes_for_their_roles_in_OA
Genes (9): ERG GNL3 CDK11B ALDH1A2 MGP HMGN1 ILF3 MAP2K6 COLGALT2
